Paper: PMC3730400
Source: Rummagene, which extracts columns of genes from supplementary tables. Genes are given as human symbols even where the study used another organism, and not in the table's order.

Column: cddis2013222x9.doc-0-Gene
Caption: Click here for additional data file
Genes (10): BAD, BBC3, BCL2L11, BID, BIK, BMF, HRK, PMAIP1, TOMM5, TOMM70

Column: cddis2013222x6.doc-0-Abbreviation
Caption: Click here for additional data file
Genes (86): ABCF1, ACLY, ACTL8, ALYREF, APEX1, AQR, ARPC4, BZW2, CAP1, CAPZB, CDC73, CKAP5, CLIP1, CSDE1, CUL4A, DCTN1, DCTN2, DDX20, DDX5, DDX6, DENR, DHX9, DMD, DNM1L, ECPAS, EEF1D, EEF2, EIF3J, EWSR1, FKBP3, FUBP1, G3BP1, GCN1, GSK3B, HDGF, HNRNPD, HNRNPU, KIF5B, LARP1, MCM3, MCM5, MCM7, MCTS1, MSH6, NEDD1, NME1, PABPC1, PAFAH1B1, PCNP, PDCD5, PDIA4, PDS5A, PEG10, POLDIP3, POP1, PPIA, PRDX2, PRKDC, PRPS1, PSIP1, PSMD3, PSMD4, PTK2, RBM10, REEP5, ROCK2, RTCB, SF3B1, SMC1A, SNW1, SRRM1, SRRM2, STK26, STRAP, TIMM50, TKT, TPP2, TRMT1L, TSEN34, TSR1, TXNL1, UBAP2, UNG, VAPA, XRCC6, YBX3

Column: cddis2013222x8.doc-0-Name_abbreviation
Caption: Click here for additional data file
Genes (23): CASP3, CHD3, COPS6, DTNB, EP300, GRB2, IKBKE, IKBKG, MYC, PCNA, PINX1, PRRC2A, SF3A2, SIAH1, SKP2, SMAD3, SMAD4, SUMO4, TCF4, TNIK, TP53, TRAF6, WASL
